Paper: PMC2773036
Source: Rummagene, which extracts columns of genes from supplementary tables. Genes are given as human symbols even where the study used another organism, and not in the table's order.

Column: 702_2009_Article_249.nxml--A_Gene_or_clone_ID
Caption: partners with weak binding properties, possibly due to the lethality of this protein (Table **1**)  Two-hybrid screeningHCN1ASH1LEIF4A2GAKPPP3CACOPS5RNF123SNAPAPSRIST13UBQLN1
Genes (11): ASH1L, COPS5, EIF4A2, GAK, HCN1, PPP3CA, RNF123, SNAPIN, SRI, ST13, UBQLN1
